Paper: PMC9150319 (part 3 of 3)
Source: Rummagene, which extracts columns of genes from supplementary tables. Genes are given as human symbols even where the study used another organism, and not in the table's order.

Column: 13073_2022_1060_MOESM5_ESM.xlsx-All_SV_events-Unnamed_58
Caption: Whole genome sequencing of **5**  Additional file 5: Table S4. Somatic structural rearrangements detected in the 58 MPM samples
Genes (626): ZNF578, FSD1L, CRACR2A, SLC35F4, SFMBT1, ATP6V0D2, CHST9, MAPK10, NEB, CFAP161, EPHA2, EHD1, ZBTB2, MLLT3, RSRC1, TSPAN14, GHR, CHRM3, ZNF33B, ABCA12, PDGFRL, GPD2, SNCAIP, RAB44, THSD7B, GREB1L, C1orf21, MATN4, ZNF83, MGAT4C, TEX9, DLGAP1, RSPRY1, AKR1C1, MT-ND1, MCFD2, USP34, CD163L1, TMEM61, MYRIP, BBX, NALCN, PRLR, SUSD4, FPR3, BAP1, CUL2, ZMIZ2, LCOR, SOCS5, RASGEF1B, USF3, CDH3, JAKMIP1, CD53, ZNF667, ELAPOR2, SERTAD4, ZFPM2, AKTIP, PATJ, CREB5, CDKN2A, FMN2, LAT2, DAP3, HEXB, FAM13A, ARHGEF28, KCNAB2, SF3B4, WDR17, HECTD2, DNAH1, C12orf42, LRRC1, STEAP4, CPNE3, SOSTDC1, TCP11L2, SIK3, ECT2L, ITIH4, PROS1, BTBD10, HIVEP2, RRAGD, SPOCK3, ADAM7, MANBAL, MAPK4, LPXN, MUC15, DNAJB5, AGPAT3, BICRA, LANCL1, RAB27A, ZNF582, PEAK1, FKTN, BRWD1, CREB1, TRPC5, PKIA, CSPP1, ARMC2, OTUD7A, TCF4, RPSA, NFE2L2, RGS7, DCC, ANKRD6, MDGA2, TCF7L2, CELF4, IKBIP, CPA6, ELMOD1, MAD1L1, ADIG, COX7A2, ADAM19, KIAA1328, ZNF28, KDM5B, CDH9, RIC1, PITPNC1, MRPS15, ANKRD44, PPFIA4, LBX1, CFAP58, SENP5, NAALADL2, STXBP6, CTNND2, ABHD12, RB1CC1, FBXO40, ADIPOR2, TATDN2, SNX4, USP36, KCNJ16, EDA, CBFA2T2, PARPBP, RUFY3, NOTCH2, SPATA16, PTPRD, CAPSL, BACH1, CALCR, EPB41, COL4A4, NTRK2, DGKB, FUT9, DNAJC5, PRKCH, NRG3, RAI1, MGAT3, SENP8, PLCL2, RSU1, ZNF43, APEH, NLGN1, TMOD3, IFT74, FAM117A, PPHLN1, TGM1, SIL1, SLC7A7, FAM76A, NCAM1, ZNF671, KCNIP4, SYNDIG1, SETD2, GARRE1, PRKG1, OR4N2, PXK, MT-ND4L, MYOM2, ZNF789, LINGO2, RNF182, SEC14L1, BFSP1, KCNMB2, ARID3B, AKAP6, SLC9A7, NRP1, MUSK, ADGRL2, CDH18, GNPDA2, ENOX1, PTPRA, WDR7, ST3GAL6, TXNL4A, AHCTF1, GDPGP1, ANO6, SORBS1, GALK2, MREG, PPP1R10, SLC30A10, CACNA1A, TPRG1, GALNT11, IQCB1, PCDH15, KDM2B, PLCB4, STAG1, SGCD, VMP1, CSF1R, SPOCK1, SAMD3, TESPA1, APBA2, GABRA2, PLEKHA6, AOX1, GJB7, NCOR2, NEGR1, KBTBD3, PACSIN2, DNAJB9, LRRN1, ALDH4A1, PRUNE2, NUDCD1, PRICKLE2, TNR, SCIN, FOXJ3, CCNJL, R3HDM1, SMCO4, PMS1, DNM2, CAPS2, ZNF331, XKR3, PPP1R3A, TMEM132D, PRR4, LRRC19, CACNA2D2, CCR2, DLG2, FAR2, FXR1, CES5A, FEZF2, TBL1XR1, SASS6, CAAP1, SLITRK3, NMNAT3, NEUROD6, ACAP2, SPIB, OR5B2, DGKH, BOLA1, FRAS1, TMPRSS15, GABRB3, PAK5, EPHB1, CSMD2, WNK2, IMMP2L, TGFBR3, HSF2, FREM1, COL21A1, FAM135B, ELAVL2, SPATA13, ZNF730, TMEM170A, CHORDC1, ACVR1C, LIMCH1, KANSL1L, PPM1F, LRFN2, XIRP1, MYT1L, EPHB6, NAPB, CHRNA7, WIPF1, OR2L13, TRAF3IP2, RIMBP2, SLC44A5, FRRS1, TLL1, RPS6KB1, PRR16, LYPD5, DAB2IP, CEACAM21, CEMIP2, UGT2B4, FAM204A, GRAMD1B, PHF7, FGD3, ADD2, TMCO1, OR52A1, C9orf72, CLVS1, C10orf71, TMEFF2, CELF2, CRACD, CDH12, MTRES1, EHF, SH3GLB1, C21orf58, SH3D19, MT-ND4, IFI44, TRAK2, ABCB1, PPM1B, MOCS2, NOL4, YPEL4, ITCH, AHRR, DAG1, MAP3K4, PPM1A, COMT, RXYLT1, FNDC3A, MAPRE3, COQ8A, GFM2, FCHO1, ME1, AKR7A2, MRPL22, RFX8, MRPL34, SESTD1, ATP8B4, DAB1, TJP3, NOVA1, NBEAL2, KLHL9, MBD1, MACROD2, GCLC, CHST14, USP26, PHACTR3, UBAP1L, PDE4D, GATAD2B, CCDC30, POU2F1, MTMR1, TAFA2, CXCL13, LPO, RHBDD1, SLC25A18, ARHGAP10, TTC7A, SIRAL2, CPEB3, NEDD9, SEMA3D, TERF2, SNRPN, PIWIL4, RCN1, PELI2, CNOT6, CHL1, PARP1, NMD3, STARD7, PCTP, GNAQ, ZNF786, GIGYF2, CECR2, SHC3, MAP4K5, KTN1, FOXP2, OR5V1, EGLN1, TMEM120B, MT-ND3, LRRC53, BARD1, PIP5K1B, FHIT, NFKB1, FHL5, KPNA6, RALYL, TYRP1, TMEM116, CXCL14, RPS6KC1, TICAM1, KLHL18, PKD2, IFNA8, MOV10L1, PHACTR1, ASTN2, POLR2C, NF2, C1orf141, CD96, SCGB2B2, TMEM260, CSRNP3, NEBL, ZSCAN23, ZNF438, ZNF805, NEK6, KANSL1, BLM, ARHGEF37, GLS, RABGAP1L, ZNF506, PAH, ACSL3, DIO2, KIF15, KRTAP1-1, SMG7, MT-ND5, ALDH18A1, DCDC1, CDH8, ARR3, AK9, WDR64, NOSIP, GPM6A, FEZ1, PPP1R17, ACACA, RNF212B, SLC25A48, SSUH2, LRRTM4, SLC17A1, MBD5, SALL2, CCND3, ZNF329, GMPR2, CPM, EEF1AKMT1, LRRC49, ATXN7, AGO3, USP21, BAIAP2, SLC6A15, PPP3CA, BMAL1, SIRT5, CMKLR1, AMPD3, B3GAT2, MYO10, MAGEC3, BRINP2, ARNT2, PTK2, PLCH1, FOXN1, CD55, CSF3R, ZNF414, EYS, FEZ2, PDE4B, APBB2, ELMO2, FBXL7, SYT1, RNF152, ZFHX4, INF2, CNOT4, GRM3, MAGEB1, ZNF462, C1orf50, ADARB1, IMPA1, GAS2, ARHGEF16, SV2B, STX3, GPC4, TMC1, ANGPT1, RFX7, VSNL1, ZCWPW2, MSR1, TP53, CEMIP, RUVBL1, FUT8, HYCC2, ZNF461, C1QTNF9, FLRT2, LRRC4C, FOCAD, DMTF1, RIMS3, DPP10, CDCA4, STK38L, ZDHHC2, SEPTIN9, MAGED1, TSGA10, CTIF, ATP13A4, SLC25A42, SCFD1, RTN4, MARCHF1, SLC24A2, ZFYVE16, SLC12A8, TBXAS1, RBIS, MID1, PDCD2, MAP2, ESRRG, EIF4G3, PLD5, ZHX2, NDC1, DAND5, MT-ND2, CACNA1B, SAXO1, RFLNA, SIGLECL1, NCOA7, SBF2, HS3ST5, FGF12, NELL2, MT-CO1, LDLRAD4, CRISPLD1, TBPL2, LIMS1, KIAA1217, GRIA2, PDGFC, MAN1C1, ATP2B2, NIPSNAP1, CDR2, SNTG1, RBFOX1, SEMA4D, SH3TC1, SIPA1L1, SCRN3, FBXL2, UNC79, LRFN5, SYT14, R3HCC1L, FBXW7, PPFIA1, CTNNB1, ERBB4, TRAPPC9, TMEM94, NOD1, FER, FBXL12, ZFHX3, MEF2A, ESR1, MYOM3, SORBS2, MFSD1, OSBP2, ZNF30

Column: 13073_2022_1060_MOESM5_ESM.xlsx-All_SV_events-Unnamed_59
Caption: Whole genome sequencing of **5**  Additional file 5: Table S4. Somatic structural rearrangements detected in the 58 MPM samples
Genes (615): MARCHF8, PIP5K1B, ACACA, TIAM1, NCOR2, CHGB, STX3, ANKRD31, PTGER3, ERBB4, MACROD2, PATJ, SYT14, OOSP1, MTRES1, APOH, KDM5B, COX7A2, MYO9A, MBD1, NOTCH2, SIRAL2, OPRL1, KTN1, CDH8, NXPE1, CPS1, CACNA1B, RPE, PHACTR3, LRRC4C, SLC12A8, CDH9, NR1I2, LCA5, CTTNBP2NL, CSPP1, NUDT4, KANSL1L, CGGBP1, ZBTB7A, RNF168, PPM1B, CDH18, GCLC, TCF4, LTF, AKAP6, R3HDM1, C10orf71, SLC26A5, SPIB, ANO4, PDE4B, CHD2, ALDH3A1, RAB27A, CTNND2, RFTN1, NAALADL2, SSBP4, NEBL, ANO3, DACH2, RBFOX1, KDM2B, IFT80, FOXP2, NCOA7, RB1CC1, SPTSSB, CHST9, TCP11L2, TESK2, DGKB, SAXO1, KPNA6, ATP6V0D2, OR6C68, GNGT1, ADCY5, IFT74, EAPP, TBL1XR1, FAM149A, SYT1, TGM1, ALDH1A2, ZNF93, ROR2, GNG7, SRC, HAUS8, NCAM2, ZFHX4, FRMD6, NOL4, DAND5, FER, SEC14L1, CARD14, OR1L8, BMAL1, CELF2, TRPV6, ATP2B2, DCUN1D4, VPS13D, PDZD2, RBIS, ANKS1B, PRR16, PTPRD, SMAD4, TMEM51, PDE11A, BZW2, SORBS2, CSF1R, ZNF276, NFKB1, FREM1, USF3, SOCS5, RFLNA, KLHL18, SPOCK1, GPC4, ZNF669, MIF4GD, HS3ST5, TMEM132C, EPHB6, RERE, KCNAB2, CTBP2, NET1, NTRK2, RGS7, CRISPLD1, MT-CO2, SLC17A1, PTPN14, LCOR, DLGAP1, JAKMIP1, YES1, GIGYF2, CES5A, SLC9A7, KLC1, GALK2, RIMS3, RANBP3, MTMR1, GRAMD1B, ATP6V0A1, DENND11, ARHGAP22, ACVR1, SCGB2B2, CREB5, NEK6, BBX, ZNF506, ME1, LINGO2, CMKLR1, IQCB1, DPYSL3, DLG2, KIAA1328, TMOD3, ZNF83, EEF1AKMT1, ASTN2, CREB1, ESR1, AOX1, VSNL1, PRKG2, PRICKLE2, PRKN, KLHL1, TSGA10, MYRIP, AKR1C2, LRRC53, DAB2IP, TIMD4, HYLS1, IMMP1L, SLC24A2, ABCB1, CLVS1, GATAD2B, PARPBP, SAMD3, CEP152, SOX5, PDE4D, PXK, ZYG11A, AK9, XKR3, FBXL12, MAP3K13, DCDC1, ANKRD11, KCNMB2, SLC44A5, MYOM2, CRACD, SRP54, C12orf42, DGKH, PRUNE2, TRDN, TRAPPC9, UNC79, ZNF462, SGCD, FAM76A, NDST2, ELF4, GRIA2, PRKCD, CXorf38, SLC5A1, PPM1A, PAH, FGF13, PLEKHA6, TBC1D22A, FXR1, STX6, ELMO2, FUT9, TSPOAP1, GPD2, ANKRD6, CNOT4, AMPD3, IRX4, SNPH, KANSL1, RCN1, HERC3, SACK1G, ZNF671, SETD2, APBA2, MSR1, SPATA13, ARHGEF37, OSGIN2, COL4A4, CLEC4D, RAI1, GPAM, RXYLT1, KRTAP1-1, CIC, PHF7, LRFN5, PRKCH, ELAPOR2, PRKG1, SV2B, LEKR1, RPS6KC1, TAFA2, RAD23B, SYNDIG1, MRPL34, MREG, ZNF860, IL17A, PACSIN2, GALNT13, CPB1, EYS, TESPA1, FRMD5, MGAT3, ERI2, ZNF800, CEP128, MAP3K20, PDCD2, LAD1, TSPAN9, OR2L13, CCNJL, DNAJB5, TMPRSS15, CDH12, RNF152, VGLL4, PCDH15, PSME3IP1, LIMS1, NMNAT3, SENP8, SLX4IP, BRCA2, CECR2, PPFIA4, SUSD4, FAM135B, ADCY8, MS4A13, DCC, APP, HMCN2, DTNA, GUCY1A1, CDKN2B, HS2ST1, TLL1, MECOM, FLRT2, CDKN2A, MCFD2, RUVBL1, ARHGEF28, NAP1L1, SPOCK3, PMS1, CIAPIN1, STAG1, LRRTM4, PTK2, NISCH, FBXO38, SMG7, SLC17A7, ZNF43, TRPC5, OSBPL8, CKM, ZNF805, RIMBP2, CTIF, SLC25A18, LPO, TXNL4A, ZNF365, ZNF280D, ERCC1, FCHSD2, ZNF846, TET2, ARMC2, SEMA6D, CD96, ENOX1, SMPD3, SHC3, ATP6V0C, KRABD5, ZNF596, UBE2D3, FSD1L, ANTXRL, ZNF329, PDE4C, NBEAL2, OSBP2, FUT8, TSPAN33, MOB3B, ZFPM2, ITCH, SLC16A7, APOC2, CNR2, CDH20, MGAT4C, ZBTB8A, NLGN1, NFE2L2, ABHD12, IMPA1, FBXW7, DISC1, LRRC19, MAGI2, MFSD1, LIMCH1, KIAA1217, CSF3R, KXD1, MAD1L1, THSD7B, ELAVL2, CCDC57, NTM, SKA1, LBX1, C1orf50, SLITRK3, RXRA, CCDC160, TMEM117, LPP, STARD7, FHIT, GNG2, SPSB4, CHL1, NELL2, EPHA2, RIC1, ETV4, TOM1L1, FOCAD, DPP10, LONRF1, MT-ND4, PDGFC, FRMD4B, VASH2, ATXN7, MAPK4, ALG1, ADGRL2, FOXP1, MDGA2, MT-CO1, GABRG3, ZNF730, ELMOD1, TFPI, SNRPN, DNM2, SNX16, TMC1, MEGF11, B3GNT3, RTN4, OR5B2, MEF2A, USP26, CPEB3, RALGAPB, NCOA3, AKTIP, ZNF420, HIVEP2, TCF7L2, FH, EEF2K, RPS6KB1, TP53, UBR4, ENTREP2, ZNF766, AKR7A2, WIPF1, MOB1B, NQO2, ZNF331, ADIPOR2, TENM4, CFAP20DC, PELI2, IFNA4, SIX5, VSIG10, FGF12, R3HCC1L, PLCB4, CLP1, POU2F1, AHNAK2, MAP2, CPNE3, SNTG1, BCAR1, GMPR2, TRIM69, ESRRG, ADAM18, ARHGEF16, DNAJB6, LDB2, RHBDD1, ATP6V0D1, WNK2, CAST, NEDD9, FBXL7, RFX8, FKBP8, CFAP61, GOLGA8A, ATP8B4, SLC30A10, ZNF585B, SSUH2, CCDC30, GREB1L, SNCAIP, FCHO1, ZNF578, CBFA2T2, EPB41, GAS2L3, SLN, KCNIP4, TUBB6, MRPS15, TRPA1, MUSK, PNISR, GPM6A, THBS4, FAR2, USP45, TBPL2, SIPA1L1, HSF2, SOSTDC1, ARSI, LRRN1, RUFY3, TMEM120B, OTULINL, MSRB3, SH3BGRL2, PLAA, PKNOX2, COL6A5, TNFRSF8, CPA6, CHRM3, MS4A4A, GNAQ, CTNNB1, CXCL13, TTC7A, IFI44, UBXN10, BRINP2, IMMP2L, MFSD6, ST3GAL6, BAIAP2, ANGPT1, CAAP1, BAP1, DIO2, ZDHHC7, SEPTIN9, SLC71A1, RALYL, CFAP161, LRFN2, TNXB, FIP1L1, BICRA, AGO3, FTCDNL1, WASF2, STK38L, DDAH1, ZBTB7C, SNAP25, OR4N2, FAM117A, KIF2A, CYB5D2, BLM, GRM5, MT-ND3, MITF, CNOT6, PHF3, FMN2, BFSP1, MYCBP2, ARNT2, CDH22, ADAM7, JUP, SIK3, KLHL9, PDCD1LG2, ARHGAP10, MARCHF1, MBOAT7, CDH3, RNASEH2B, SCYL3, COL21A1, FEZ2, RALBP1, MLLT3, MT-ND1, ZBTB5, TMEM116, PDE7A, NAPB, APBB2, MOV10L1, OARD1, ACAP2, KLK12, NIPSNAP1, MT-ND2, MARCHF9, ATP10B, GALNT11, ANKRD44

Column: 13073_2022_1060_MOESM5_ESM.xlsx-inter_gene_fusion_events-gene_affected_by_bkpt_from
Caption: Whole genome sequencing of **5**  Additional file 5: Table S4. Somatic structural rearrangements detected in the 58 MPM samples
Genes (134): TTC7A, CDK6, EPS15L1, IKBIP, SCFD1, NMNAT2, NOL4, ATRNL1, ITGB3BP, SLC35F4, NEDD4, CNN1, NTM, ZNF804A, PLCB1, CACNG4, SCN10A, E2F3, SPOCK3, COL3A1, TOP2B, MLLT3, LRP1B, IQCK, TRAF3IP2, ADARB1, DNAI4, ATP6V1H, UBE2D3, COL24A1, GABRB1, SDK1, NCAM1, LARGE1, TCF4, ASIC2, CSMD3, MAN2A1, ARHGAP15, FUT9, KIF9, CCND3, SETD2, PDE4D, KIAA1958, ZNF385D, RTN4IP1, PREX1, CHRNA7, PPP1R3A, PDE4C, KANSL1, NEK1, BARD1, AHRR, DLEC1, SALL2, BAP1, ANKS1A, RIMBP2, GRIA1, COBLL1, TCP11L2, KLHDC7B, CDC20B, LDLRAD4, DNAH5, SETD3, TPPP, DNM2, ABCC12, PCDH9, PKD2, SRGAP1, R3HDM1, NRG1, NMD3, ZNF28, ZCWPW2, UNC13C, GARRE1, SULT6B1, HK2, SYT14, FMN1, KAT14, AKR1C1, RRAGD, PDE11A, MAP4K5, CALCOCO2, CACNA1D, AGBL4, GNPTG, C3orf70, SHLD1, DGKB, MEIS2, HECTD2, SIAE, ETV1, ADGB, CCR2, CCDC61, DNAH6, FAF1, STXBP5L, GRM4, HIPK3, CCDC12, PCSK5, LAT2, DGKH, KIAA1614, ATXN7, NKAIN2, PPFIA4, LINGO2, GRIA4, TENM3, CAB39L, FXR2, CDCA4, NELL2, DNAH1, C1orf50, GRM8, CDK1, SLC26A4, SMCO4, CWC27, TAFA2, RGS7, GADL1

Column: 13073_2022_1060_MOESM5_ESM.xlsx-inter_gene_fusion_events-gene_affected_by_bkpt_to
Caption: Whole genome sequencing of **5**  Additional file 5: Table S4. Somatic structural rearrangements detected in the 58 MPM samples
Genes (130): WIF1, ZDHHC11, TTC28, CLOCK, HNRNPAB, FER, PTGER3, TRPA1, AGMO, GRIK2, CNTNAP2, PID1, ERC2, FBN1, ATRNL1, SETD2, ADAMTS9, C12orf42, ANKS1B, RBFOX1, MAP3K20, RIMBP2, IRAK3, SNAP25, KMO, CACNA1D, FRMD4B, ZBTB16, SLC9A3, HDAC9, DENND1A, HEATR5B, CADM1, ADGRL2, RAB2A, ERI2, TEK, RIOK3, PTPRT, ZCCHC24, RPS10-NUDT3, TP53, NIPSNAP1, C3orf49, PLVAP, PIK3C3, CSDE1, NMNAT2, ZNF850, CKM, MAML2, RXYLT1, SH3RF1, SH3D19, SPOCK3, VWA5A, EGLN1, GLS, LYRM7, TACR1, NEDD4, NEGR1, FOCAD, CFAP20DC, EHHADH, TAFA2, ADM2, BAP1, ATP6V0A1, LTF, POLR3B, PBRM1, RBMS3, PRKN, LARGE1, MYO3B, OR4N2, NTRK2, VASH2, CAPN3, CHSY3, GCLC, PDE4DIP, WWOX, FRMD6, COBLL1, TRABD2A, NELL2, DSC3, CHGB, PILRA, EIF2B5, HPSE2, SHROOM2, LMBR1, RSPO3, RFC1, MAPKAP1, NFE2L2, UBE2D3, TRAM2, AKR1C2, SLC26A5, ARMH4, FOXP2, AHNAK2, GFRA1, RANBP3, PYGL, KLHL18, BCAR1, CYP2F1, POFUT3, ATP6V1H, DISC1, LUZP2, SMPD3, DGKB, RASGRF2, COLGALT1, LMO2, PAK5, SKA1, SCN7A, TTC7A, ABCA12, HS3ST5, ATXN7, UBE2E2, EFCAB7

Column: 13073_2022_1060_MOESM5_ESM.xlsx-inter_gene_fusion_events-gene_name_from
Caption: Whole genome sequencing of **5**  Additional file 5: Table S4. Somatic structural rearrangements detected in the 58 MPM samples
Genes (135): NMD3, KANSL1, NRG1, CWC27, NCAM1, CACNG4, TENM3, NTM, NMNAT2, SIAE, MAN2A1, CACNA1D, GRM4, ASIC2, UNC13C, HK2, ADARB1, CALCOCO2, SALL2, SYT14, FAF1, AKR1C1, KIF9, IKBIP, NEK1, ZCWPW2, LINGO2, PKD2, ATRNL1, UBE2D3, CCND3, PREX1, C3orf70, CDC20B, PDE4D, FXR2, BARD1, RTN4IP1, LDLRAD4, SLC26A4, ANKS1A, DNAI4, ADGB, SMCO4, DNM2, ITGB3BP, CHN2, CDK1, PCDH9, ZNF804A, KIAA1614, SCN10A, ATP6V1H, PLCB1, FUT9, GNPTG, SCFD1, LARGE1, R3HDM1, NELL2, AHRR, RRAGD, DNAH1, TOP2B, SRGAP1, ACACA, STXBP5L, ZNF28, COBLL1, EPS15L1, C1orf50, TTC7A, LRP1B, GRIA1, SETD3, SPOCK3, CSMD3, SLC35F4, ABCC12, PCSK5, DGKB, KLHDC7B, RIMBP2, MLLT3, COL3A1, ARHGAP15, CCR2, GABRB1, MEIS2, CNN1, DNAH6, PDE4C, RGS7, IQCK, ZNF385D, CDK6, CHRNA7, SULT6B1, GARRE1, HECTD2, DNAH5, TCP11L2, CCDC12, ETV1, CCDC61, GRM8, TAFA2, FMN1, HIPK3, ATXN7, KIAA1958, TPPP, PDE11A, COL24A1, DLEC1, PPP1R3A, NEDD4, SHLD1, PPFIA4, MAP4K5, E2F3, TRAF3IP2, NKAIN2, GADL1, SETD2, CAB39L, LAT2, BAP1, CDCA4, DGKH, NOL4, TCF4, AGBL4, GRIA4, SDK1

Column: 13073_2022_1060_MOESM5_ESM.xlsx-inter_gene_fusion_events-gene_name_to
Caption: Whole genome sequencing of **5**  Additional file 5: Table S4. Somatic structural rearrangements detected in the 58 MPM samples
Genes (133): SETD2, PLVAP, ADAMTS9, GRIK2, NELL2, POLR3B, AGMO, NEGR1, NMNAT2, SH3RF1, UBE2E2, RXYLT1, ANKS1B, AGBL1, TTC28, UBE2D3, CSDE1, PTGER3, SLC9A3, NTRK2, ATP6V0A1, LMBR1, BAP1, SCN7A, PIK3C3, PAK5, NIPSNAP1, TRPA1, AKR1C2, HEATR5B, LTF, EHHADH, FOCAD, VWA5A, SPOCK3, HS3ST5, PRKN, TRAM2, FER, WIF1, KLHL18, TAFA2, CYP2F1, DISC1, PDE4DIP, SH3D19, CNTNAP2, DGKB, COLGALT1, CKM, TRABD2A, EGLN1, CLOCK, ABCA12, FRMD6, FOXP2, MAP3K20, ZDHHC11, GLS, ZCCHC24, CAPN3, ATP6V1H, SLC26A5, COBLL1, C3orf49, LYRM7, ERI2, OR4N2, RIOK3, IRAK3, HDAC9, KMO, RSPO3, LARGE1, TEK, EIF2B5, PILRA, POFUT3, GCLC, HNRNPAB, LUZP2, ATXN7, TACR1, GFRA1, DSC3, CHSY3, EFCAB7, RBFOX1, PTPRT, C12orf42, MAPKAP1, RANBP3, LMO2, CACNA1D, NFE2L2, CADM1, PBRM1, SMPD3, FRMD4B, ZNF850, IQCJ-SCHIP1, HPSE2, RASGRF2, RFC1, CFAP20DC, RBMS3, ZBTB16, ADM2, ERC2, BCAR1, WWOX, PYGL, TP53, ADGRL2, MYO3B, MAML2, SKA1, ARMH4, RIMBP2, SHROOM2, RPS10-NUDT3, FBN1, TTC7A, PID1, SNAP25, VASH2, DENND1A, AHNAK2, CHGB, ANTXRL, NEDD4, ATRNL1, RAB2A

Column: 13073_2022_1060_MOESM5_ESM.xlsx-inter_gene_fusion_events-gene_promoter_left
Caption: Whole genome sequencing of **5**  Additional file 5: Table S4. Somatic structural rearrangements detected in the 58 MPM samples
Genes (45): NMD3, TTC7A, C1orf50, MLLT3, CCND3, TRAF3IP2, BARD1, SCFD1, R3HDM1, ZNF28, HECTD2, BAP1, SPOCK3, PDE4D, NOL4, PPFIA4, PPP1R3A, SALL2, TAFA2, KANSL1, FUT9, TCF4, ZCWPW2, NELL2, DGKH, LINGO2, NCAM1, IKBIP, LDLRAD4, GARRE1, AHRR, CDCA4, SETD2, TMEM170A, MAP4K5, LAT2, ACACA, CHRNA7, SYT14, CAPS2, PKD2, SMCO4, CCR2, AKR1C1, RRAGD

Column: 13073_2022_1060_MOESM5_ESM.xlsx-inter_gene_fusion_events-gene_promoter_right
Caption: Whole genome sequencing of **5**  Additional file 5: Table S4. Somatic structural rearrangements detected in the 58 MPM samples
Genes (39): DISC1, UBE2D3, TTC7A, RXYLT1, CKM, NIPSNAP1, LTF, MAP3K20, RANBP3, VASH2, RBFOX1, SMPD3, NELL2, TAFA2, FRMD6, SPOCK3, ATP6V0C, SNPH, OR4N2, NFE2L2, AHNAK2, FOXP2, C12orf42, SNAP25, BCAR1, SLC26A5, KLHL18, HS3ST5, ZNF585B, CHGB, ATP6V0A1, ERI2, ANTXRL, PRKN, RIMBP2, AKR1C2, SKA1, ADGRL2, GCLC

Column: 13073_2022_1060_MOESM5_ESM.xlsx-inter_gene_fusion_events-gene_recurrent_between_samples
Caption: Whole genome sequencing of **5**  Additional file 5: Table S4. Somatic structural rearrangements detected in the 58 MPM samples
Genes (8): LARGE1, CACNA1D, SDK1, ATRNL1, BAP1, SPOCK3, SETD2, RIMBP2
